Gene lists read by software from the paper's tables and supplementary files (Rummagene). Names were converted to human gene symbols, whatever the organism studied; row order is not kept.

Genes (279): IFIH1, IFT43, MEIS1, ALDH6A1, EDN1, GATAD2B, CYB5B, PCNT, TRIM9, VCAN, NT5C3B, HIBCH, PRKAR1B, FBN1, TFDP2, ARRB1, ACTN2, BAZ2A, BMP2, LEPR, PKP2, CYLD, AHRR, RAP1GDS1, BRD2, CHRDL1, IRF1, TLE3, RPGRIP1L, RUNX1, ARAP2, FGD4, ECHS1, WFS1, INSR, SRP19, IL6, TIAM2, EFNA1, GPSM2, SVIP, DSP, ADAMTS6, GNG11, TGFA, PER3, CDKN3, MDH1, POFUT1, NIN, CWC27, TICAM1, GALNT16, ECE1, TNFRSF10A, TIMP2, DDX10, TNIP1, PVR, BCL3, BIRC3, PPIL3, ERRFI1, COL4A2, PER2, IFNLR1, NPHP1, NOL10, TNFRSF1B, RNF5, GOLGA3, ATF3, ITGB8, ETV1, LAMA5, FBN2, MCM6, TCF12, NUBPL, HS6ST2, ITGAM, ANLN, TUBGCP2, RBBP6, ADAR, ICAM1, ITGAV, ALDH1A2, CHST11, CHD9, CENPF, CTSS, ACTN4, GPNMB, SHQ1, MLKL, SRP72, NLRC5, RPL18, IL18, RIN2, C2, ARHGEF28, LTBP1, CST3, MCM7, COLGALT1, SP100, ATXN2L, IFI44L, EPHA4, CHRM3, MDM4, EML1, PRIM2, TYMP, BRAF, SMAD7, NFKB1, RNF213, STAT2, OAS3, CDC20, PDE4B, RYBP, USP15, MAML2, GALM, AGO2, FUT1, NTRK2, XBP1, HLA-DOB, MARK3, EGFR, TRIO, MOV10, ARHGEF38, NOTCH1, OS9, SLC27A2, CBLB, MCCC1, TNFAIP3, SLC44A2, OASL, IDE, STOML2, RUNX2, ZRANB1, CPEB4, LDLR, ARHGAP31, TLE1, PRKAR2B, LIG4, SH3RF1, SRGAP3, MET, ATP6V0A4, MUC1, ATAD2B, RUNX3, GPR176, RALA, ZNFX1, POLA1, ADAMTS9, EPHX1, LMNA, ARHGAP30, TGFB2, YWHAQ, INHBA, CPEB3, GRHL1, PITRM1, NTN4, NR3C1, CDK5RAP2, PLAU, NUTF2, CREBBP, GLDC, PTGER4, ANO6, RIPK1, SMAD9, NDUFA8, PRKCE, NFATC2, TUBGCP3, NDUFC2-KCTD14, REL, HLA-DMB, NDUFA9, C3, CDH17, RAP1GAP2, AGPS, PTPRE, TAF4B, PABPC4, KSR1, UBD, PRIM1, ST3GAL1, TAGLN, B3GALT5, IVD, LNPEP, ASRGL1, OPTN, PML, STARD13, IL18R1, RIGI, ZYG11B, CSNK2B, TANK, BAD, PARK7, POR, IGFBP3, DAAM1, BCL2L11, DENND4B, MUC4, ANGPTL4, PCCB, DLGAP5, DLC1, RHOA, CFB, ITPKC, ARHGAP17, PAPSS1, IL12RB2, ERC1, RNF111, CYP1A1, KCNJ15, LRP2, BDNF, SEMA7A, CEP131, ZBP1, KIF26B, CLIP4, MX1, RSAD2, CREB5, AP3B1, ITSN2, ITGAX, B4GALT5, NOD1, IDH2, SNAPC4, ACSS3, NDUFAF2, MYSM1, GPR37, COL11A2, REEP5, MXD1, B3GLCT, ELL2, CSNK2A2, GCSH, IRF5, PAIP2B, BDKRB2, COL4A4, TNC, NOD2, CIT, LAMB3, ELP6
Column: mmc13.xlsx-PheGenI_Enrichments-Unnamed_5
Caption: showed enrichment for several physiological and phenotypic traits that provide insights into COVID-19 pathogenesis (**Tables S12**)  Table S12. Phenotype-Genotype Integrator (PheGenI) traits enriched in SARS-CoV-2 human interaction map clustersBoth physiological and phenotypic traits from NCBI PheGenI enriched among the SARS-CoV-2 human interaction map clusters

Genes (2351): MAP3K10, HMOX1, PHF11, NAP1L1, GADD45B, CLEC7A, ARID1A, MACC1, TSPAN2, TRIB3, NCOA7, TREX1, ZSCAN31, ELL2, IRF2, UVSSA, CYP2E1, SFR1, NAA25, KRT16, ZNHIT6, ARHGEF38, MTM1, CXCL6, MARCHF4, ZNF572, WBP4, PLCH2, TYW5, TGIF2, PLEKHG5, TRIM22, H2BC5, GATAD2B, GJB3, NUB1, EIF4EBP3, SYNJ1, BCOR, SECTM1, EML2, ITGAV, NMI, G0S2, L3MBTL4, SLC52A1, SNIP1, ZNF649, TMCC1, NCALD, ZNF516, ARL14, NUPR1, FBXW7, PLK2, DHX58, SPECC1, ACKR4, NEDD4L, ZNF419, TNFRSF11B, MASTL, NFE2L3, CREBBP, EFNA1, ZNF770, CCPG1, THSD4, ZNF571, MCF2L2, ZNF17, MYO15B, CAVIN2, ZKSCAN4, GOLGA8A, SNRK, SINHCAF, DENND3, DDIT3, TGIF1, RBM7, PTGS1, ZNF277, GCKR, KIAA1328, CD22, GPC2, RSRC2, DZIP1L, PCDH9, ZNF283, TRPC1, TSSK4, ARHGEF28, COL11A2, TAF4B, SNX24, ZNF570, TGFA, MARCHF1, RAB9A, DDX47, SAA2, KLF6, NAV3, PKN2, NMNAT2, PCK1, TBC1D22B, PRSS1, RHOV, MTMR6, LIF, ANKRD24, SHROOM2, ITPRIPL2, MTF1, DOCK11, C6orf58, PLB1, NEURL1B, RNF180, SLC7A2, TRIM34, WARS1, LRIG2, MAK, PML, HERC6, RRAD, ZNF644, NHLH1, BMPR2, APOL2, ANKRD31, TMEM170A, PLSCR1, COPS2, PRKAB2, AKT3, ZNF233, RHBDL2, NET1, INTU, GOLGA7B, STOML1, PRKCE, SERPINB2, SV2B, ARID4A, SMURF1, SKIL, BDP1, CFB, NRBF2, ARID5B, CILP2, ABCG1, SPAG9, PCED1B, FLRT1, PHLPP2, SLC25A45, H1-4, RUBCN, SLC7A1, FHOD3, COG3, ZNF619, SEMA4C, THAP2, EHF, DMTF1, CLIP3, THEMIS2, CDCP1, EPHA4, SRSF12, CMTM3, HES1, APOBEC3F, R3HDM2, GRPEL2, IL2RG, DENND4A, YPEL4, CYLD, FNBP4, ZUP1, SYT15, AREG, TOM1L1, FRZB, MID2, USP12, S100A3, UBD, ZNF20, DSG3, ITPRIP, SMARCA5, TMEM40, SLA2, PCDHGA11, CSRNP1, LYSMD2, BTBD8, ACHE, CCL5, GPR68, ERN1, CXCL5, ZNF426, RSL24D1, PSG4, NFATC2, ZMAT1, IRGQ, ABTB2, BRCA2, TRUB1, COQ10B, RAB8B, RAB42, GTF2E1, RIMS4, INTS6, CXorf49B, TCEANC, TFAP2C, BACH1, SH3RF2, CHST11, ILDR1, CBS, NUDCD1, SLC26A9, CHAC1, SNX6, ERRFI1, HMBOX1, MMD, FEM1C, RIPK1, CXCL9, NBPF10, IFNL1, FHIP1A, SOCS3, JUNB, AKAP7, ZFHX4, GOLT1A, PPP1R12A, GCNT4, H1-0, ATP13A4, GJB4, PAPOLG, PIBF1, ZNF197, STAT5A, STYK1, DUOXA2, DDX43, ACTMAP, ZKSCAN1, ZC3HAV1, AKIRIN2, DDX21, LACC1, AFDN, APOL6, BCL2A1, IL20RB, CX3CL1, LEKR1, FLI1, INPP4B, PLAC8, PMAIP1, ZNF564, CHMP5, ARL4D, ZC3H12A, SMIM5, PRICKLE1, GATA3, RHOF, AFF4, PAX8, ICAM5, UPP1, HIPK2, NRIP1, MOB3C, GPATCH2, KANSL1, FBXO38, ULK1, NFKBIE, PHACTR3, ZNF317, GAB2, MT2A, MTMR3, PTGER2, IL1A, POC5, ADTRP, PLA2G4C, OSGIN1, RABGAP1L, CCL22, MARS1, TMOD2, CLMN, PCDHB15, SERTAD4, CPEB3, TPK1, TNFAIP8, OAS1, ARL5B, MIER1, PPP2R5B, NFAM1, MCTP1, BHLHE40, SPOCD1, AKAP3, IL4I1, TSEN15, ZNF101, TOR1B, DUSP1, SAMD9L, PMP22, LYST, SOS2, MED13, LATS2, GARRE1, KRABD5, NPY4R, ZNF595, OGA, ARHGAP40, IFIT1, CARS1, STX19, TENT5C, CEP350, ACSL1, CIRSR, DUOX1, MED1, ETS2, NEURL3, OGFR, MAML2, ZSWIM6, THBS1, GLCCI1, PLEKHG7, ARRDC4, IFI27, DLL1, CES3, GOLGA6L4, SHISA2, C11orf96, CCNJ, CBX4, GORAB, OAS3, ATP2A3, FLT3LG, CRYBG2, KHNYN, PSORS1C1, FMO4, LRRC31, IFNL4, SSTR2, RIPOR1, PSPH, ZNF296, ZNF791, TTBK2, ZNFX1, PTPRZ1, HEG1, ANKLE2, HSPA13, LAMB3, KIF21B, CNP, CCDC180, GEM, REST, SIAH1, WDFY3, IRAK3, SEMA3D, PSCA, SH3PXD2B, ZXDA, FRMD4A, USP54, CCDC66, MGAT4A, LAIR1, PHLDA1, UTS2B, KDM6A, PLAAT2, GPR176, ATF7IP, PARP14, CLK1, ALS2CL, ANG, SLCO1B3, LRIF1, NLRP1, SMAD3, C2orf42, AGO2, BTG1, ZNF3, ZBTB10, MDGA1, SEPTIN14, PKD1L2, TRAF3IP2, LIPT1, ZNF641, THNSL2, ABCA12, PPFIBP1, DAB2IP, NCF2, PROSER1, CD2AP, PSAT1, PPP1R10, PDE4D, ZNF189, ZNF19, ZSWIM3, PLD1, CRX, ZBTB38, KLF4, SH3RF1, CCDC9B, ZBTB33, C1orf74, SIX4, KLHL29, ZNF561, SLC1A5, UBASH3A, LOX, RAB30, VAMP5, RELB, TRIM36, RHCG, FGD6, NRCAM, DLC1, EIF1B, TRIM17, NACAD, MCC, C9orf85, UNC80, EDN2, BHLHE41, CTAGE15, ABCB11, UNC5A, TTLL3, ZFP37, FOSL1, ZNF506, NDRG1, ZNF280B, SERPINA3, PPIL4, C2, NLRP3, ZRSR2, PPP1R15A, NR3C2, KAT6A, KIF6, SMCO2, ZEB1, ZNF350, ATP10A, SLC2A12, TSGA13, TMEM212, KRABD2, JARID2, ZNF805, PHACTR4, DUOX2, PPP1R18, ERCC4, ZNF2, ZNF823, LMO2, ZNF85, LSMEM1, ITGA5, DTNA, MAP2, PRICKLE2, KLHL15, APOBEC3D, SPSB1, MGLL, CBLB, IFNLR1, MED26, CARD14, CCDC85A, GATA6, GUCA1B, GPR37, RAD50, MTUS1, TAGLN, NF1, GBP4, SUSD3, AFAP1L1, AGAP5, HMGXB4, ZMYM2, SRFBP1, ELK3, ZNF486, GBP1, ZNF217, PPCDC, IBTK, ATP1B1, CCR1, SMNDC1, TLR6, FAM227B, RNF44, FOXK1, SERPINB9, TCF4, AFAP1, OPTN, PRSS8, ZNF710, SESN2, SULT1C2, EIF4B, SLC71A1, BATF2, HOXB9, MXD1, MYCL, ZNF93, MB21D2, RBAK, GFPT1, ATXN2L, RAB11FIP1, PSMB8, IL11, TNFRSF14, GNA13, PTX3, KRT80, BMP2, RASGRP1, ZNF827, YARS1, IL15RA, NPTX1, ZNF185, CYP2B6, SDC4, PLD6, CSF1, TMEM217, ZNF583, IFNL2, SEMA3A, PLCB4, GNB4, VNN1, MAP1B, SPDYE5, EGLN3, RBBP6, IRS2, PARP9, VLDLR, IL31RA, ZNF200, FAM153A, UPF3B, ART3, TAPBP, HELQ, TBC1D8, PDLIM5, MAFF, STK10, SLFN5, C3, CSGALNACT1, CPEB1, KDM7A, ERCC6, PLAAT5, NAMPT, SACK1E, CHIC2, PCK2, FMR1, TNFAIP2, IPMK, YTHDF3, SPRR2A, ZNF669, ABLIM3, ATOSA, ZNF138, NR1I2, HINT3, ZNF616, GLIPR1, BTBD10, CNTNAP1, LARP1B, BCAR3, ZBED5, KCNJ15, GZF1, ZNF566, RNF144B, SENP8, STAT2, EPC1, RGS20, KLHL5, N4BP1, ZNF585A, SMTNL1, ARID4B, DENND2B, F3, EIF2AK2, OR7D2, MSX2, ZNF518A, NEDD1, ZNF329, BAZ2A, C1R, ZFHX2, AKIRIN1, KDM4A, NATD1, TGS1, CLDN4, TRIO, RUNX1, TVP23C, RBM48, ASNS, MMAA, MEF2D, FRMD6, TRIP11, SLC28A3, PDGFA, RAB33B, B3GNT5, TRANK1, BCL10, CNST, FNIP1, PIK3IP1, RASGRF2, MPZ, HFE, SLC15A3, UNC13A, B3GNT2, IRF1, PRSS36, C22orf23, BNIP5, XKR9, ASAP2, STK31, CAB39, THAP6, GSAP, N4BP3, PTGS2, CXCL17, MYD88, WDR44, ZNF492, ZNF254, ZDHHC17, LRCH1, KPNA5, MN1, TRAF6, ARHGAP30, KLHDC7B, KLF12, PTPN14, LURAP1L, GBP2, BICRAL, IL1B, RUNX2, ATAD1, SGK1, SMCHD1, CD38, FYTTD1, ZNF697, ZNF555, ZNF107, MDM4, SYNPO, H2BC15, UBE2L6, SLC16A4, CXXC4, RASSF4, FEZ1, HPS4, PARP12, TIGD7, ZNF763, PDZK1IP1, RAD17, NR3C1, FLCN, SLU7, PNRC1, WFDC5, LMTK2, SAMD4A, MTMR10, RYBP, BTC, SH2D2A, RAB12, SNAPC1, ZC3H6, PER1, SHISA5, RNF169, PLAU, ZNF547, ZNF614, PPP2R2A, CXCL10, FUT2, NUAK1, OTUD7B, PATL2, CAPS2, PDP1, SP140L, TRMT13, PPTC7, PIK3CD, GPCPD1, ZBTB26, ZRANB1, KLF3, EXOC3L1, PTBP2, USP53, EGR3, HPS5, PLAAT4, ICOSLG, GBX2, ANKRD50, DDX60L, USP9X, RNF19B, ECE1, TMC7, ALDH1L2, UFL1, AKAP9, ZNF146, RINL, RFFL, VDR, GAL3ST4, MID1IP1, CMYA5, MMADHC, XBP1, BCL2L14, ZBED8L, HDIP1, QNG1, USP43, ZNF225, CDKN2AIP, GMEB1, ZNF615, KRTAP2-3, RELL1, POU2F2, MIER3, TIAM2, IL23A, CLDND1, DDO, TAP2, REC8, AGAP9, THAP1, ZNF44, SENP7, RFX7, NFKB1, TRIM29, MECOM, BST2, TDRD7, ATAD2B, KIF3C, CD55, ADAR, CCNL1, ZFP36, ZNF484, NIPAL4, PRKD2, PPP4R4, CGN, TNFSF13B, DAPP1, MTSS1, SLC5A10, OTUD1, ARID2, KNDC1, CATSPER1, KRT6B, PLK3, FAS, ZNF630, TGDS, CCL2, GPATCH8, TMEM156, PTPRH, TFAP2A, GPR180, CGB5, MED12L, AOC2, MKX, BSN, KMT2E, SLC6A12, ENO3, ERVV-1, DENND1B, ATP12A, NOAZFP, TCIM, ZNF627, RBM27, CHD2, AZIN1, GMPR, FOSB, BPGM, JDP2, TET3, EFCAB13, ARHGEF2, ZG16B, MYO5B, TRIM14, STRN3, MARCHF7, PER2, RCAN1, ZNF493, ZNF620, SOX4, EBI3, COL1A1, CAMSAP2, KIRREL2, IL12A, UBA6, ZNF711, MX1, C4orf33, SAV1, GSDMA, MDFI, SLC7A5, SOCS2, ANKRD18B, CFL2, XRN1, PGBD4, NBEAL1, C1QTNF1, SPRR1A, ZNF585B, PDZD2, RASSF9, INO80D, PTER, ZSCAN21, ERBB4, SDS, ADAMTS1, VEZF1, ZNF337, TRAF1, AGO4, SRGAP3, PTPN21, FHIP2A, RBM43, CASP10, TRPV6, ATXN7, ANKRD1, JPH2, ATL2, COLEC10, PANX1, SCHIP1, ARK2C, OSTM1, CEP170, PLAUR, FYB1, KLF11, TTC39B, BCL2L11, ZNF490, SIRPB2, H4C5, RIOK3, LDLR, SPTBN1, RBCK1, NPAS1, OGT, EYA1, IRF6, SLC34A2, CCNT2, AJUBA, SULT4A1, RAD54L2, CDC42EP2, VGLL3, RAB3GAP1, ESCO1, SACK1B, STEAP4, ANKRD33B, ARHGAP5, USP6NL, BCL2L13, NLRC5, RIPOR2, EXT1, SNPH, SLMAP, CDSN, RAI14, DEPTOR, TNFSF14, DCLRE1C, FST, ZNF577, UBA7, ST3GAL1, PSTPIP2, HLA-DOB, CDKN2B, KLF10, ETFBKMT, RUNX3, RBFOX2, COL22A1, DEFB4A, ZNF184, PSMB9, CSF3, ZNF34, ZNF229, FILIP1L, DUSP5, APOLD1, RBMS2, IKZF3, ZSWIM4, ANK2, CACNA1I, ANKRD36B, MOB1B, CXCL2, TNIP1, CLTRN, ZSCAN12, GRK3, GSE1, ZNF565, IFITM3, MEF2A, LPP, TLDC2, ZNF431, IFI44L, AMBRA1, TMEM267, ARRDC3, ARHGAP17, RAD9B, FEM1B, PIM3, ENOX1, ZNF264, OGFRL1, NR4A1, PTK2B, ZNF543, ARL4A, DAAM1, STK38L, SUN3, PDGFB, JMJD1C, SLC41A2, ADAMTSL4, RUNDC3A, STARD13, CCSER1, BAZ2B, ZNF558, CLIP1, LGALS9, ZNF177, ZNF140, ZNF776, HIPK3, MYO1B, NFAT5, RASGRP3, BBS10, HSD17B14, FZD5, NT5DC4, DUSP8, ZNF562, PSORS1C2, TCP11L1, MAFK, ADM, SLC60A1, CARD16, ZNF292, SLC11A2, OBI1, PTPRK, CEACAM19, ZNF195, ZCCHC2, GPRC5A, ALOXE3, COL4A4, TUFT1, TNFRSF1B, CCBE1, PRPF39, ZNF549, GOLGA8B, SYT1, SCAF8, CYP1B1, H3C4, ZNF613, SAA1, IFNGR2, HBEGF, FHL2, ZNF550, ELF3, ENC1, BEST3, RND3, NFKBIZ, RAG1, ELF1, KIF26B, CCDC50, GPR37L1, LCOR, MINDY2, TSLIG2, TRPS1, GIMAP2, PGGHG, ASPHD2, IER3, PCDH7, MAP3K1, BBS12, YPEL5, ATF7IP2, ZBED6, H2BC18, NR4A3, PCDHGB3, H4C14, HIVEP1, PRDM1, NFKBIA, TNS1, SH3BP2, TLE4, HSPA1L, STX11, RSF1, FBXW10, TAB2, FER, EBLN2, TPRA1, NEDD9, ZBTB20, PARD6B, ZNF267, NUAK2, LCN2, SBNO2, TXNIP, H4C8, LIMCH1, ZNF432, ITGB8, PTP4A1, SYNRG, SHFL, DMXL1, ZNF35, EHD4, NR1D1, PCBP3, DLG4, ZNG1E, RND1, TATDN3, SNX16, HSH2D, DNMBP, IFIT5, RALGPS2, TP53BP2, NCK1, IFNGR1, AFF1, SEPSECS, ZNF879, TYW1B, L1CAM, TLR1, LAMA2, ZNF28, NCOA3, XDH, DOP1B, RNF111, TMEM154, RNF24, GPT2, DCUN1D3, IL15, CPEB4, NPC1, GPBP1, KLHL11, DISC1, ATXN2, ARHGAP42, IFFO2, RNASE1, ZNF391, CEBPZ, KRTAP2-1, FAM110B, FAP, POGZ, ADPRM, SLC10A7, ZC3H11A, CYTH1, COL4A2, TYMP, ZMYM5, CA13, AMMECR1L, SYTL2, LSAMP, ARAP2, PAWR, TOPORS, B4GALNT2, TRIM69, POLI, PTPN2, ACTBL2, UBTD2, GPX3, MACF1, SCML2, ATF4, SAMHD1, RC3H1, IFNAR2, HSPB8, TOX3, TAOK3, TBC1D23, ABL2, FRK, EREG, FSD1L, EPS15, ZNF671, C6orf62, NHSL1, SLC5A1, ANKRD12, RPAP2, AKAP12, CSRNP2, TP53INP1, H3C7, SLC3A2, STK40, GGNBP2, CDV3, DEPP1, KLF7, ARK2N, ZNF211, RIN2, IER5, NFKB2, EPSTI1, MAST3, MAP1LC3B, ADAM8, SH3BP4, ZFX, ZNF57, INSR, EFNB2, IRF7, PHLDB2, GABBR1, RSBN1L, CDK18, USPL1, MOSPD2, TNF, R3HCC1L, DCTN4, ETV6, FRMD4B, ETS1, B3GNT7, CYP11A1, RAP2C, FNDC3A, E2F3, DOCK5, JAK2, TANK, AMN1, TRIM33, ZNF182, PTPRM, PLAT, LETM2, CCSER2, ANXA8L1, TMTC1, ZNF841, RO60, TAGAP, BTN2A1, SLC37A1, BMF, THAP9, ST6GALNAC5, SGPL1, CLCF1, CHRNB1, SPAG1, CNTN4, SECISBP2L, ZNF121, CEP120, TTLL11, PTGER4, CXCL8, ZCCHC8, AZI2, CASP4, DGKE, RIT1, RELA, STX1B, C6orf132, ASAP1, FAM169A, KLHL28, GFPT2, DDIT4, NOD2, POU2F3, RREB1, RAP1GAP2, C3orf52, ISG15, RIPK2, TTC7B, SEMA7A, GRINA, TRIB1, HELB, RNF19A, GCC2, MSANTD3-TMEFF1, MOV10, TRAFD1, CMIP, HAPLN3, ZBP1, KSR1, TNKS2, TUBB2B, IRAK2, MUC1, TIGD4, RASA2, ZNF382, N4BP2L2, CCDC174, RNF41, POLK, EGR2, ZNF546, KLF5, PREX1, VANGL2, TENT4B, CDH26, SMARCAD1, BRD10, CTH, CXorf38, ZNF529, ITSN2, TTC21A, RASSF10, SAMTOR, MYPN, TRIM56, ZBTB11, ACP7, DNAH17, ADORA2A, DNAAF9, ZNF675, RTN4RL2, RBMS3, GDPD1, KBTBD2, ZNF320, ULBP1, ZNF253, ESRRG, IFIT3, PLEKHG1, ARID3B, ZNF430, NECTIN4, ICAM4, TTC9, DRAM1, SHROOM3, ZNF416, BCAT1, ERO1B, ZNF23, SEC24B, ISG20, KRT86, GCNT1, GJB5, FGF2, SEMA6C, RPS6KA2, IL7, BCL9L, NCCRP1, SEC24A, CLTCL1, KIAA0040, RAD52, NOD1, UEVLD, MLKL, KLHL20, SIPA1L2, EIF1, SYT7, ARHGAP31, PPM1K, SACK1G, ZNF354A, TMEM167B, MBNL2, SWT1, KRT81, UBXN7, TAB3, TICAM1, SMAD7, OXR1, CYTH4, CCDC122, PMS2, ZNF471, ANKIB1, ZNF43, PRTG, SLC31A2, CLDN18, IFI35, MAP4K3, VCPIP1, MAP3K13, TMEM51, TNC, DHRS9, CD274, LAP3, PGLYRP2, WDFY1, PLXNA2, AEBP2, SATB2, GBP5, DTX2, IMPA1, DDX59, ERBIN, LNX1, TMEM59L, ITPRID1, COL16A1, USP31, ZBTB46, MUC4, QKI, C4B_2, TAF7, WASHC4, RHCE, TSC22D2, ZNF100, BAHCC1, ERAP2, TIFA, WHAMM, ADNP, TRIP12, COX6B2, RABGGTB, TLR3, ZKSCAN5, LCA5, CIMAP1B, MCL1, TRAF3IP3, HAS2, SCYL2, TRERF1, SIRT1, ZNF567, TNFSF15, ZNF92, KRTAP1-1, ZNF280C, USP42, IKBKE, MTHFD2, ZNF608, MSL2, ABLIM2, LYN, STAT4, BACH2, OTUD4, TMOD1, NBPF11, AZGP1, KDM6B, GSDMB, ACVR2A, RGMB, DTX3L, CFLAR, BTG3, ADAMTS6, SLC13A5, ZBTB1, MYH7B, CSNK1G3, DDX60, BIRC3, ZBTB21, FBN2, LAMP3, NOG, ZHX2, CACNG8, OXTR, CSNK1A1, CASP1, ZNF260, CCN2, NFIL3, B4GALT5, FBXW10B, PHYKPL, CLHC1, LIG4, ZMIZ1, XPOT, FRYL, MTCL3, PKP1, OSMR, CCT6B, EDN1, TRMT10B, PHC3, RBM24, RP1L1, RICTOR, ANKRD11, CNKSR3, SLC43A1, ACTA2, EAF1, LEMD1, C21orf91, OASL, MAP3K9, PTAFR, GCNT3, TTYH1, MCPH1, RBM11, ZNF674, STX17, AMIGO2, ZNF438, CHD7, SYNGR3, ETV3, RAET1L, VCAM1, TRIM6, PIP5K1A, NKX3-1, PIWIL4, SLC5A5, NR1D2, NOS3, NGFR, GPATCH2L, EGR1, PRG2, CALCOCO2, RNF213, SPON2, YTHDC1, FLRT3, STXBP3, PCMTD1, TMEM268, CYP1A1, ZNF83, SBF2, CLK4, RGPD6, ZNF429, SPTB, CTSO, PADI1, MOSPD1, GCOM1, CDC42EP3, MAPK8, CLDN1, LRRN3, SPATA12, IKZF2, ZXDB, VEGFC, TRIM5, DUSP10, TMEM106B, FOXP1, TGM2, CXCL1, RTP4, SPG11, SOCS1, DEPDC7, TIPARP, PICALM, SLC25A51, PTK6, NFKBID, ZNF708, CEBPG, TNXB, HYCC2, RESF1, PPP1R9A, TENT5A, SNAI1, TMPRSS3, IL18R1, LRP2, NKIRAS1, PEAR1, ZNF81, GLI2, TARS1, TMEM8B, SACK1A, RGS16, GK, CLEC4E, ZNF91, IFITM2, SFMBT2, OAS2, IL32, KIN, FUT3, RP9, RASAL2, SIM2, KMT2C, FOS, ANGPTL4, RAPH1, PELI2, ITGAX, GBP3, CYP3A5, ZNF799, CGNL1, KLHL24, SHOX2, WASL, KRT23, HYDIN, CTTNBP2NL, FDCSP, GARS1, PCGF5, MLLT3, PADI2, SLC35G2, GPAT3, EP300, ZNF548, CHD9, RLIM, ATRX, SLC1A3, OSGIN2, CCDC186, SYDE2, RUSC2, FAM76A, HERC5, SP100, RNF223, AHRR, DIP2B, CCDC146, HCFC2, ARHGAP26, GRHL1, RIMKLB, ACKR3, ROCK2, SLC6A9, FBXO32, P3H2, ZNF502, FBXO11, RNASE10, USP18, APH1B, KPNA7, ITGAM, ZNF461, UGCG, DUSP4, STX12, TRIM25, CFH, ZNF7, DAB2, KCNV1, ACTN2, TCF7L2, SAMD8, STPG1, TBC1D9, NRG2, STC2, COXFA4L3, ABRAXAS1, CCN1, BTBD7, NABP1, CP, CSF2, RALGAPA1, C17orf67, ZFHX3, KLF2, CALD1, CLIP4, ZNF624, MAST4, AAK1, SLC5A2, IRF9, ZNF507, ZNF274, ZNF773, SLC25A37, LPAR5, RBM39, TRIM4, BTN2A2, BRAF, SPRY1, PIK3AP1, SH2D4A, JAG1, ZNF532, PRRT2, TMEM140, OPRL1, ZNF501, ASS1, ZNF816, TIGD6, RBM12B, LTN1, YEATS2, ZNF442, GRB10, IL10RA, IFITM1, ATP2C2, RASSF6, ERLN, RAPGEF2, APOL4, LONRF3, ZNF160, MOSMO, GDF15, ASAH2B, GPR132, C12orf60, ING3, NCEH1, ZBTB42, CHD1, FHL3, CGAS, TLK2, MEIS1, ICAM1, NLGN3, ZNF304, CEACAM5, EPHA2, ELK4, MET, RNF39, MEX3A, PLXNC1, SCAMP1, CEP290, ZNF75A, APOL3, SIX1, NAV2, PNPLA8, INTS6L, STX16, CTSS, CCL28, ZNF333, TNFRSF25, C1orf116, PIK3CA, TAF1D, TRIM31, UBR2, XIAP, ZNF319, PPP4R2, PGGT1B, ZNF347, PLEKHF2, CREBRF, TUBE1, SAT1, GTPBP1, RASGEF1B, MAP10, ZNF404, NAGS, SLC4A5, NBPF14, MAFG, GADD45A, SH2B3, PXDC1, FOXO1, RFX3, MYOF, SERPINB1, NIBAN1, TNFAIP3, ARFGAP3, BCLAF3, ADCY2, NT5C2, SPATA31H1, TNFAIP6, KIAA1217, ZNF155, RRAGC, TESMIN, WDR25, ZC3H12C, MX2, IL6, ZNF462, LTB, ZNF14, OCLN, ZNF175, ZFAND1, KCNG1, YOD1, BLTP3A, PTPN12, FNDC3B, SSH1, LRATD2, LGALS9C, DORIP1, TUT7, IFI44, SEMA3C, ATG9B, PVR, AHR, LAMC2, XAF1, SPRY2, KRT17, CD69, CXCL11, MXRA5, NR4A2, TCP11L2, IFNB1, PARP8, HIVEP2, WSB1, SLC6A14, SPEN, RBMS1, ZBTB3, ZNF670, CNOT12, GFOD1, TJP1, WWC1, TMCC3, KRT15, MORC3, PROSER2, RNMT, PLCG2, RBP7, RLN2, SH3TC1, ATP13A3, KIAA0408, HAP1, AMOTL2, CNOT4, PRSS22, FCHO2, ZNF222, SAA2-SAA4, CIITA, ZNF503, GTPBP2, FOSL2, NT5E, CAPRIN2, FOXO3, PDE4B, STON2, ATF3, BLZF1, TNFRSF9, COL9A2, SSPN, PIKFYVE, CPAMD8, ZNF700, IFI16, FBXO6, KLF9, TRIM23, ZBTB49, IFI6, ZBTB35, CLIC4, PIK3R1, PALM2AKAP2, BNIPL, FERMT2, VSIG1, INTS2, CDK17, SP110, NFE2L2, TET2, NKPD1, PEX12, LIPH, BCL3, IFNL3, MYSM1, MYCBP2, CYP2J2, SERPINE1, CREB1, CCNG2, PPM1J, HNF4G, PLCXD2, RIPOR3, LIFR, JADE2, RSBN1, KMO, INS-IGF2, TNFRSF10B, ZNF79, ZNF22, TRIM16, ITGA2, HDX, SERPINA6, UBE2H, POLR3GL, CPEB2, CD68, CDKL5, SAMD9, C1RL, TNFRSF10A, ZNF597, ZNF766, APBB2, KRTAP5-1, CEACAM7, KRAS, KDM5B, UBQLNL, SLC1A4, FUT1, EXOC3L4, CASZ1, DLGAP1, LYPLA1, ANKRA2, DUSP16, CILK1, CITED2, KMT5B, SYT14, COXFA4L2, HLA-B, RPS10-NUDT3, MYH3, TRABD2B, GBP6, RAC2, FGD4, HES2, IL22RA1, FSTL3, DENND5A, ZNF460, ZNF136, MAP4K4, PYROXD1, TTC32, HLA-F, SIK1, ADCY4, GNAI1, ZBTB37, TAP1, ZNF224, FBLL1, PLEKHA4, CREB5, ETV7, TANC2, H1-3, PGBD5, RORA, BBC3, ATRNL1, OVOL1, FLNB, RLF, TRIB2, SCN3A, CASP7, FBXL5, PPP1R15B, ALPK1, UBN2, PARP10, BIRC2, HDAC9, SPOPL, PIEZO2, PARP3, FAM43A, ARHGAP29, ZNF436, BCL6, NT5C3A, ATXN7L1, ZNF654, ADGRF4, NOCT, ZNF433, S1PR2, PRMT2IP, C1QL3, KCNT2, ANKFY1, SERTAD2, ABCA1, AXL, LRRC8B, THAP5, ZNF709, VEGFA, CSNK2A2, SERPINB7, SLC22A15, ESF1, FBXO30, MAB21L3, NPFFR2, MMP24, MUCL3, UBAP1, PLAG1, BAZ1A, ALDH1A3, HRH1, VPS37C, TLR2, DSP, CMTR2, AMPD3, ARL14EPL, ZNF611, FUT6, ADM2, TBXA2R, HK2, S1PR3, ZNF485, UBE2W, NEDD4, ZEB2, CDC42EP5, PHACTR2, TGFB2, CPXM1, GCH1, MPZL3, EEA1, INHBA, ABHD4, BRWD3, KDM4D, RSAD2, MB, TRIP4, CNOT6L, SLC9A8, PELI1, PDE10A, ZBTB43, RUFY2, NTN4, SARS1, ZFP36L2, PIP5K1B, IL18, FGF19, TIMP3, FAM241A, MAP3K8, NEK3, RNF122, HLA-E, PRRG1, CALCRL, TLCD2, PTPRE, HELZ2, KCTD13, TRIM38, LATS1, FRS2, RHBDF2, APOBEC3A, CXCL3, PLSCR2, NPR1, PPP1R3B, RHOB, ITPKC, PIM1, IKZF5, ZNF417, WNT7A, FOXN2, AKNA, STAT1, IFIH1, INHBE, PIGA, ZBTB6, PRKG2, ADRB2, KYNU, WNT4, ZC3H4, CDC14A, SEC16B, TCF12, BMAL2, USP25, SPIRE1, C1S, TRIM21, TBK1, ST6GALNAC3, SLC25A25, IYD, SMOX, C10orf88, ZNF280D, AEN, SOX9, TRIM13, ANXA8, CCDC125, FHDC1, GTPBP10, ATP10B, DDIT4L, PCNX1, ADAMTS9, ZNF600, FA2H, IDO1, RNASEL, GCC1, ANXA3, CDKN1A, REL, ZNF285, ZNF441, BTN3A1, ZFP36L1, DCP1A, ZNF772, CMPK2, MYEF2, S100P, MIDEAS, ZNF623, RFTN1, ZNF845, RNF6, SDCBP2, KCNQ4, CMTR1, APOBEC3G, DNAJB4, SAMSN1, TP53INP2, ACVR2B, WTAP, IAH1, TEP1, MATN3, USP15, TMPRSS2, RIGI, CSGALNACT2, CWC22, BDKRB2, FAM193A, HERPUD1, CHST3, EGFR, ZMYND8, PRMT9, EXD1, CA14, CH25H, LRRC49, DNAJA2, MYO9A, ABCD1, FOXC1, MYNN, MIPOL1, FFAR2, CSF2RA, CASP8, PNPT1, ZNF223, ZNF385C, DYNC1LI1, CGB3, ZNF273, EPC2, BRSK1, DIP2C, PATL1, KATNBL1, ATXN1, CEACAM1, B4GALT1, BDNF, PDE9A, SLC16A9, SAA4, BTG2, DIAPH2, KCNJ14, UBR4, TFPI, ZC3H7A, JUN, CCL20, TNFSF10, POMK, SCAND3, MED13L, ADGRA2, JMY, SOD2, DYRK1A, LNPEP, RTL9, RASA1, IFIT2, PTCHD4, SYTL3, CTAGE4, CFAP57, STAM, ZNF678, SLC25A28, C9orf72, POLR3D, PLA2G6, GAB1, ZNF311, CCDC73, FAAH2
Column: mmc2.xlsx-Sheet1-Calu3_SARS-CoV-2_Up
Caption: of the three models also had several DEGs unique to them (Figure 2C and **Table S1**)  Table S1. SARS_CoV2_DEGsCOVID-19 DEGs from human (Calu-3) and non-human primate (VeroE6) cell lines and from a mouse model (Ad5-hACE2)

Paper: PMC8020120 (part 1 of 7)
